Source: Rummagene, which extracts columns of genes from supplementary tables. Genes are given as human symbols even where the study used another organism, and not in the table's order.

Genes (9): E2F1, HNF4A, LARP1, MLXIPL, MYC, MYCN, NFE2L2, RICTOR, TP53
Column: elife-81184-supp18.xlsx-Table_S18-Table_S18_List_of_top_10_most_significant_upstream_regulators_predicted_from_IPA_analysis_of_proteomic_data_in_MM_1S_cells_exposed_to_BMS309403
Caption: List of top 10 most significant upstream regulators predicted from IPA analysis of proteomic data in MM.1S cells exposed to BMS309403

Genes (10): CST5, E2F1, HNF4A, LARP1, MYC, MYCN, RICTOR, TP53, UQCC3, XBP1
Column: elife-81184-supp19.xlsx-Table_S19-Table_S19_List_of_top_10_most_significant_upstream_regulators_predicted_from_IPA_analysis_of_proteomic_data_in_MM_1S_cells_exposed_to_SBFI-26
Caption: List of top 10 most significant upstream regulators predicted from IPA analysis of proteomic data in MM.1S cells exposed to SBFI-26

Genes (171): ABCE1, ABCF1, ALDOA, ANGPT2, ANKRD17, APP, ASS1, ATAD3A, ATF4, BOP1, BUB1, BUB1B, C1QBP, CANX, CCND2, CCT3, CDK6, CHST15, CLUH, CNBP, CNTRL, CPT1A, CSDE1, CYCS, DDIT4, DDX11, DDX18, DDX21, DDX39B, DDX3X, DHFR, DNMT1, DUSP5, E2F2, EEF2, EFTUD2, EIF3D, EIF4A1, EIF4G1, ENO1, EZH2, FOXM1, GAPDH, GART, GDI2, GLG1, GPI, H4C14, HLA-A, HLA-B, HMGA1, HNRNPA1, HNRNPA2B1, HNRNPAB, HNRNPD, HNRNPH1, HNRNPU, HSP90AA1, HSPA9, HSPD1, HSPH1, IDH2, IGLL5, IKZF1, IPO7, KRAS, LDHB, MAT2A, MCL1, MCM5, MCM7, MDM2, METAP2, MIF, MKI67, MSN, MYBBP1A, MYC, NAP1L1, NARS1, NFATC3, NME1, NOLC1, NOP56, NOP58, NPM1, NUCLEOLIN, NUDC, OAS1, ODC1, PA2G4, PAICS, PARP1, PDCD4, PDHA1, PGAM1, PGK1, PHB1, PHB2, PPIA, PTEN, PTMA, RANBP1, RANBP2, RBBP4, RPL10A, RPL11, RPL12, RPL13, RPL14, RPL15, RPL17, RPL18, RPL19, RPL23, RPL24, RPL26, RPL27, RPL3, RPL35, RPL38, RPL4, RPL5, RPL7A, RPL8, RPLP0, RPLP1, RPS11, RPS14, RPS15, RPS16, RPS18, RPS19, RPS2, RPS23, RPS24, RPS25, RPS27A, RPS3, RPS6, RPS8, RPSA, RRM2, RRP1B, RUVBL1, SAE1, SHMT2, SLC16A1, SLC7A5, SRM, SRSF1, SRSF2, ST3GAL1, STMN1, TAF1D, TAGLN2, TFRC, TKT, TPD52, TPI1, TRAP1, TXN, TXNIP, TXNRD1, UBA2, USP36, VARS1, XPO1, YBX1, YBX3, YTHDC1
Column: elife-81184-supp21.xlsx-Table_S21-Unnamed_1
Caption: BMS309403 induced aberrant gene expression of 171 genes known to be regulated by MYC (**Supplementary file 21**)  171 Molecules dysregulated by MYC with BMS309403 as identified by Ingenuity Pathway Analysis from RNAseq data

Genes (10): APOL3, AQP3, BTN2A2, CABLES1, CD38, ENC1, IGFBP3, MYC, PIM1, TMEM178B
Column: elife-81184-supp8.xlsx-Table_S8-Table_S8_RNA_sequencing_reveals_top_10_downregulated_genes_with_BMS309403_and_SBFI-26_treatment_Data_filtered_based_on_false_discovery_rate
Caption: 2F and among the top 10 most downregulated genes in RNA-Seq from combination treatments (**Supplementary file 8**)  RNA sequencing reveals top 10 downregulated genes with BMS309403 and SBFI-26 treatment.Data filtered based on false discovery rate

Genes (9): FABP1, FABP12, FABP2, FABP3, FABP4, FABP5, FABP6, FABP7, FABP9
Column: elife-81184-supp1.xlsx-Table_S1-RNAseq_values_for_FABP_genes_in_MM_1S_and_RPMI8226_cells_demonstrated_that_FABP5_italic_is_the_most_highly_expressed
Caption: found that FABP5 was the most highly-expressed FABP isoform in GFP+/Luc+MM.1S and RPMI-8226 cells (**Supplementary file 1**)  RNAseq values for FABP genes in MM.1S and RPMI8226 cells demonstrated that FABP5 (italic) is the most highly expressed

Genes (10): E2F1, HNF4A, LARP1, MLXIPL, MYC, MYCN, NFE2L2, RICTOR, TP53, YAP1
Column: elife-81184-supp20.xlsx-Table_S20-Table_S20_List_of_top_10_most_significant_upstream_regulators_predicted_from_IPA_analysis_of_proteomic_data_in_MM_1S_cells_exposed_to_BMS309403_SBFI-26
Caption: List of top 10 most significant upstream regulators predicted from IPA analysis of proteomic data in MM.1S cells exposed to BMS309403 +SBFI-26

Genes (27): ACOT7, ADSL, CMSS1, CTPS1, ENO1, FABP5, FARSB, FKBP1A, JPT1, LYAR, MCM4, MRPL13, MRPS35, MRTO4, NOP56, PA2G4, PBDC1, PES1, PTMA, RAN, RANBP1, REEP4, SMS, SNRPB, TK1, TUBA1B, YBX1
Column: elife-81184-supp22.xlsx-Table_S22-Unnamed_1
Caption: related to obesity, again suggesting that FABP5 effects are BMI-independent (Figure 8—figure supplement 1D; **Supplementary file 22**)  Pearson Correlation Table of FABP5 correlation with other genes in the CoMMpass MMRF dataset.Only top 30 genes shown

Genes (7): FABP4, FABP5, FABP6, KRAS, MYC, RPLP0, XBP1
Column: elife-81184-supp24.xlsx-Table_S24-Table_S24_Primers_used_for_reverse-transcriptase_PCR_Forward_Fwd_Reverse_Rev_citation_used_if_applicable
Caption: (Microsoft Corp., Redmond, WA, USA) using the delta-delta CT method. Primer details are in **Supplementary file 24**  Primers used for reverse-transcriptase PCR.Forward (Fwd), Reverse (Rev); citation used if applicable

Paper: PMC9995119
